Paper: PMC2673354
Source: Rummagene, which extracts columns of genes from supplementary tables. Genes are given as human symbols even where the study used another organism, and not in the table's order.

Column: syn0062-0842.nxml--Gene
Caption: (F(1,10) = 7.38; P = 0.022) of mGluR3−/− mice compared with their wild-type littermates (**Table II**)  Hippocampal expression of EAAT1 (GLAST) mRNA and protein, EAAT2 (GLT–1) mRNA and protein, EAAT3 (EAAC1) mRNA,and NR1, NR2A, and NR2B mRNA in mGluR2−/− and mGluR3−/− miceGeneEAATIEAAT2EAAT3NRINR2ANR2B
Genes (5): GRIN2B SLC1A1 SLC1A3 SLC1A2 GRIN2A
